Source: Rummagene, which extracts columns of genes from supplementary tables. Genes are given as human symbols even where the study used another organism, and not in the table's order.

Genes (10): COL5A2 GID4 NANOG RBM7 RCC2 RFLNB TRPM3 VMA22 WNT3A WNT9B
Column: fcell-09-820342.nxml--Target_genes
Caption: found that three mRNAs were verified to be its target genes, as shown in **Table 9**  The predicting target genes in the top ten for PVT1NANOGGID4WNT9BTRPM3COL5A2RCC2RBM7WNT3AFAM101BCCDC115

Paper: PMC8807548
